Source: Rummagene, which extracts columns of genes from supplementary tables. Genes are given as human symbols even where the study used another organism, and not in the table's order.

Genes (165): ACADVL ADIRF ALG5 ANP32B ANXA8 AREG ARF4 ARMC9 ATAD2 ATP2A2 ATP5IF1 B2M BAG1 BASP1 BET1 BIN3 CA2 CACNG6 CCNA2 CCNB1 CD2AP CD47 CD59 CDCA5 CEP85 CFL1 CHCHD2 CHMP2A CHMP2B CISD1 CLIC3 CLN5 CMC1 COASY COMMD2 COQ6 COX17 COXFA4 CPA4 CPD CPVL CRBN CTSB CTSZ CYB5A DDX21 DECR1 DHRS1 DHRS11 DHRS7 DNAJC2 DNMBP DOLPP1 DUSP1 ECM1 EOGT ERO1A FAM32A FBXL8 FBXO21 FGG FKBP3 FLAD1 FN1 FOSL1 FSTL1 FYCO1 GALC GANAB GBP2 GGH GNG5 GOLGA1 GPD1 GSDMD H2BC21 H6PD HACL1 HCCS HMGA2 HMGB3 HMOX1 IFIT1 IL1B IMP3 KBTBD3 KCTD21 KIF22 KIN KRT2 LAMB1 LAMB3 LAMC2 LGALS1 LLGL1 LRSAM1 LSM1 LXN MAP9 MPZ MRPS28 MSH2 MVP NAV2 NDUFAF6 NPC2 OTUB2 PDE12 PGM2L1 PHPT1 PHYH PIN1 PLAU PLK1 PLOD2 PON1 PRAF2 PRMT7 PSTPIP2 PUM3 RAB32 RAB3D RAB5A RAF1 RALB RHOC RIOK1 RNF5 RPF1 RRBP1 RREB1 RRM1 RYBP SCAMP1 SELENOT SFN SIAE SLC1A5 SLC43A3 SLC6A14 SLIT1 SMAD3 SMAD5 SNAPC1 SOD2 SORT1 SPCS1 SPINT1 ST13 STX4 TAGLN TANK TAPT1 TIMP3 TM9SF1 TMSB10 TOLLIP TOP3A TPM1 TPX2 TRAM1 TSPAN6 TUBB UTP20 YIPF4
Column: Supplementary_Data6.xlsx-query2map-Unnamed_2

Paper: PMC11258601
